Paper: PMC11810796
Gene lists read by software from the paper's tables and supplementary files (Rummagene). Names were converted to human gene symbols, whatever the organism studied; row order is not kept.

Column: 41592_2024_2555_MOESM5_ESM.xlsx-AnnotationMarkers-Gene
Genes (27): AQP4 CA8 CBLN1 CDC20 DCX DLX2 DLX5 FOXP1 GAD1 GAP43 GRIA2 HOPX LHX1 MKI67 NES NEUROD2 PAX6 RELN S100B SATB2 SLA SLC17A6 SLC17A7 STMN2 TBR1 TOP2A VIM

Column: 41592_2024_2555_MOESM5_ESM.xlsx-Additional_HVGs-AQP4
Genes (42): BCL11B BGN CA8 CDC20 CUX1 DCN DCX DLX1 DLX2 DLX5 FOXP1 GAD1 GAD2 GAP43 GAPDH GFAP HES1 HOPX MAP2 MKI67 MYH3 NES NEUROD2 NEUROD4 NEUROD6 OLIG1 OLIG2 OLIG3 PAX6 PDGFRA RELN S100B SATB2 SLA SLC17A6 SLC32A1 SOX2 STMN2 SYN1 TBR1 TNC VIM

Column: 41592_2024_2555_MOESM6_ESM.xlsx-mosaic_VS_downstream_day50-SYMBOL
Genes (233): ALDOC ARRDC3 ATP1B1 ATP5F1E ATP5ME ATP5MF ATP5MJ ATP5MK ATP6V1G2 BCHE BCL11A BNIP3 BRD2 C6orf62 CACNG3 CADM2 CCDC88A CCT3 CD47 CDH7 CDKN1C CHD9 CHMP2B CNPY2 COMMD6 COPS9 COX17 COX7A2 COX7C CRABP1 DDIT4 DNAJA1 DNAJB1 DNER DPM3 DUSP1 DYNLL1 EGR1 EIF4A1 ELOB ENO1 ENO2 ETFB FABP7 FADS3 FAM162A FAU FDFT1 FGFBP3 FOS FOXP2 FSTL5 GADD45G GAP43 GAPDH GNAS GPI H1-0 H3-3A H4C3 HILPDA HLA-A HMGN2 HNRNPA3 HSP90AA1 HSPA1A HSPA5 ID2 IER2 IER3 IER5 IFRD1 IGFBP2 INTS6 JPT1 JUN JUNB KGD4 KLHDC8A LAMP5 LDHA LHX1 LRRC24 LYPD1 MAP1LC3A MARCKS MDM4 MEIS2 MEST MIF MORF4L1 MT-CO2 MT-CYB MT-ND3 MT-ND5 NDUFA3 NDUFB2 NDUFB4 NDUFC1 NDUFV3 NEFL NES NETO2 NHLH2 NICOL1 NKTR NMU NNAT NRN1 OCIAD2 P4HA1 PCDH9 PCSK7 PET100 PFDN2 PFKL PFKP PGAM1 PKM PLCG2 POLR2L PPP1R15A PPP2CA PSMA7 RAPGEF5 RASA4 RGMB ROMO1 RPL10A RPL11 RPL12 RPL13 RPL13A RPL15 RPL18 RPL18A RPL21 RPL23 RPL23A RPL24 RPL26 RPL27 RPL27A RPL28 RPL29 RPL30 RPL31 RPL32 RPL34 RPL35 RPL35A RPL36 RPL37 RPL37A RPL38 RPL41 RPL6 RPL7 RPL8 RPLP1 RPLP2 RPS11 RPS12 RPS13 RPS15 RPS15A RPS16 RPS17 RPS18 RPS19 RPS2 RPS20 RPS21 RPS23 RPS24 RPS25 RPS26 RPS27 RPS27A RPS28 RPS29 RPS3 RPS3A RPS5 RPS6 RPS7 RPS8 RPS9 RPSA RSRP1 SCG2 SCG5 SEC62 SERF2 SERP2 SERTAD4 SGIP1 SH3RF1 SLC16A3 SLC22A17 SLC25A36 SLIRP SNAP25 SNRPD2 SNRPF SOX11 SREK1IP1 SRSF7 STMN2 STRAP SVIP TBCA TFAP2B THSD7A TIA1 TMA7 TMEM258 TOMM7 TPI1 TSC22D1 TTC3 TTR TUBB2A UBA52 UBL5 UQCR11 UQCRB UQCRQ VPS29 WSB1 ZFAND5 ZNF292 ZNF521

Column: 41592_2024_2555_MOESM7_ESM.xlsx-Tradeseq_Migrating-Gene
Genes (453): ACHE ADCY1 ADGRV1 AFG2A ANP32B ANP32E APOE APOLD1 ARHGDIG ARHGEF6 ARL6IP1 ASAP3 ASCL1 ASPM ATAD2 ATP1A2 ATP2B2 AURKA AURKB AXL B2M BCAM BCAN BCHE BCL11B BIRC5 BLM BST2 BTBD8 C11orf87 C18orf54 C1orf226 C5 CA12 CA2 CA8 CACNA1B CACNA1G CACNB4 CADM2 CALD1 CAMK2B CAMKV CASP6 CASP7 CBLN2 CCDC34 CCDC61 CCN1 CCN2 CCNA2 CCNB1 CCNB2 CCND1 CD9 CDC20 CDC25B CDC25C CDCA3 CDCA5 CDCA8 CDH11 CDH20 CDK1 CDKN2C CDKN3 CDT1 CEACAM21 CELF3 CELF4 CEMIP2 CENPA CENPE CENPF CENPK CENPO CENPU CENPW CEP152 CHD5 CHRNA3 CIT CKAP2 CKAP5 CKS1B CKS2 CLSPN CLU CNTNAP4 COCH CPNE7 CRB1 CRB2 CSGALNACT1 CTDSP2 CXCL14 CYGB CYP26A1 CYP26B1 CYP27A1 CYYR1 DAB1 DDIAS DENND3 DHFR DIRAS2 DISP2 DLG1 DLGAP5 DLL1 DLX2 DMRTA2 DNER DOC2B DOCK5 DUSP2 DUSP26 EBF1 EBF3 ECI1 ECT2 EDNRB EFNA4 EFNA5 EGFR EGLN3 ELN EML6 EMX2 ENO3 ENPP5 EOMES EPB41L2 EPHA10 EPHA5 ETV1 EZR F12 FABP7 FAM107A FBXO5 FDXR FGF12 FGFBP3 FGFR1 FILIP1L FKBP10 FOSB FOXJ1 FOXP2 FRRS1L FSTL5 GABRB2 GABRG2 GAD1 GAP43 GAS1 GAS2L3 GINS1 GNG12 GNG5 GPC4 GPC6 GPR22 GPR27 GPSM2 GPX3 GSN GSTM4 GTSE1 GULP1 H1-2 H1-3 H2AX H2BC9 H4C3 H4C5 HES1 HES5 HIP1R HLA-E HMG20B HMGB2 HMGN2 HMGN4 HMGN5 HMMR HPCAL4 HRK HS3ST2 HS6ST3 HSPB1 ID1 ID3 IFI44L IFI6 IFIT1 IFITM3 IGFBP5 INA INSM1 IQGAP2 IRX3 ISG15 ISLR2 ITGB8 ITPR1 JAG2 JAM2 JPH4 KCNIP1 KCNIP4 KCNN2 KIAA1614 KIF14 KIF20B KIF2C KIFC1 KIFC2 KIRREL2 KNL1 KPNA2 KSR2 L1CAM LGALS1 LHX1 LHX5 LINGO2 LITAF LMTK3 LPL LRRC3B LRRC7 LRRN3 LRTM1 LSR LY6H MAD2L1 MAP7D2 MAPT MASP1 MDGA1 MDK MEIS2 METRN METRNL MFGE8 MGAT4C MGST1 MID1 MIS18BP1 MKI67 MT1X MT2A MTARC1 MXD3 MYT1L N4BP3 NAALADL2 NAP1L2 NCAPG NCAPH NDC80 NDE1 NEDD9 NEFM NEK2 NES NFIA NFIB NHLH2 NHS NPHP1 NPTX2 NPY NQO1 NRP2 NRSN1 NSG1 NSG2 NTM NTRK2 NTRK3 NUF2 NUSAP1 NXPH4 OIP5 OLIG1 OR2B6 PAK5 PAX3 PAX6 PBK PCDH18 PCLAF PCP4 PCP4L1 PCSK1 PDE10A PDE1A PDGFA PDGFRA PDPN PHGDH PHLDA1 PIF1 PIMREG PLCG2 PLEKHG1 PLK1 PLP1 PLS3 PLXNA2 POSTN PPCDC PRC1 PREX1 PREX2 PROSER1 PROX1 PSD PSRC1 PTGER3 PTN PTPRN PTTG1 PYGM RAB13 RALYL RAPGEF5 RASGEF1B RBMS3 REEP4 REXO5 RFTN1 RFX4 RGMB RHOV RIC3 RNF213 RORA RPP25L RRM2 RSPO2 RTKN2 RTN1 RUNDC3A S100A11 SACK1D SAMD12 SCARA3 SCG2 SCG5 SCGN SCN2A SDK2 SERTAD4 SEZ6L2 SFRP1 SFRP2 SGO1 SGO2 SH3BP5 SH3RF1 SHISA9 SIAH3 SLA SLC1A3 SLC1A6 SLC25A15 SLC32A1 SLC4A4 SLC6A1 SLC6A17 SLC7A11 SLITRK4 SLITRK5 SMC2 SMC4 SMOC1 SNAP25 SOX2 SOX3 SOX9 SPARC SPARCL1 SPATA24 SPC25 SPINT2 SPOCK1 SPOCK3 SPRY1 STAT4 STK17A STMN2 SUSD4 SYNE2 SYT16 SYT5 TAC1 TACC3 TAF4B TAGLN2 TCF4 TFAP2A TFDP2 TFPI THSD4 TIMELESS TMEFF2 TMEM132B TMEM196 TMEM74B TNC TNFRSF11B TOP2A TPX2 TRABD2A TROAP TRPC4 TRPM3 TTYH1 TUBA1B TUBA1C TUBB4B TUBB6 TUSC1 TYMS UBE2C UBE2S UBE2T UHRF1 UNCX VAT1L VGF VIM WWTR1 XKR7 YAP1 ZCCHC12 ZDHHC12 ZEB2 ZFP36L1 ZFPM2 ZFYVE28 ZGRF1 ZIC2 ZIC4 ZNF385D ZNF888 ZPLD1 ZSCAN23 ZWINT

Column: 41592_2024_2555_MOESM7_ESM.xlsx-Tradeseq_Astro-Gene
Genes (308): ACOX2 AGT AHCYL2 AKR1C3 ALCAM ALDOC ANKFN1 ANXA2 APOE APOLD1 AQP4 ARHGAP11A ARHGAP31 ASCL1 ASNS ASPM ASS1 ATAD5 ATCAY ATP1A2 ATP1B2 AURKA AURKB BCAN BCL11B BIRC5 BORA BRIP1 BUB1 C8orf88 CALB2 CBLN1 CCDC34 CCN2 CCNA1 CCNA2 CCNB1 CCNB2 CD24 CDC20 CDC25B CDC25C CDCA3 CDCA4 CDCA8 CDK1 CDKN2C CDKN3 CDT1 CEMIP2 CENPA CENPE CENPF CENPH CENPK CENPM CENPN CENPO CENPU CENPW CIP2A CKAP2 CKS1B CKS2 CLSPN CLSTN2 CLU CNTRL CPEB1 CRABP1 CRABP2 CRYAB CSMD3 CST3 CYP46A1 DCC DDIAS DIO2 DLGAP5 DLK1 DLL1 DLL3 DTYMK DUSP4 EBF1 EBF2 EBF3 ECT2 EEPD1 ELAVL2 EOMES ESCO2 EZH2 FABP7 FAM107A FAM111B FAM171B FANCI FBN2 FBXO5 FOXP2 FRMD4B GABBR2 GADD45G GAS2L3 GDF10 GEN1 GFAP GFRA1 GJA1 GLCE GLIS3 GMNN GNG4 GPER1 GPX3 GTSE1 H1-3 H1-5 H2AC11 H2AX H2BC9 H4C3 HAP1 HAPLN1 HES6 HHIP HJURP HMGB2 HMGB3 HMMR HOPX HSD17B14 IGFBP5 IGFBP7 IL33 INSM1 IQGAP2 ITGA7 ITM2C ITPR1 ITPR2 KCNH8 KIF11 KIF14 KIF18A KIF20B KIF22 KIF2C KIF4A KIFC1 KIRREL2 KLLN KNL1 KNSTRN KPNA2 LBH LHX1 LMNB1 LMO2 LRP2 LRRTM3 LYN MAB21L1 MAD2L1 MAST4 MCM10 MCM7 MCM8 MIS18BP1 MKI67 MOXD1 MT1E MT2A MT3 MTHFD2 MTMR11 MXD3 MYBL2 NAP1L2 NCAN NCAPG NDC80 NDRG2 NDRG4 NEFL NEFM NEK2 NEUROD1 NGEF NHLH1 NKD1 NNAT NOSTRIN NPL NPTX2 NQO1 NRP2 NSG1 NUAK2 NUF2 NUSAP1 OIP5 OLFM2 ORC6 OSBPL10 PBK PCLAF PCP4 PDGFA PDGFRA PDGFRB PEA15 PIF1 PIMREG PKN3 PLAC9 PLK1 PLK2 PMAIP1 PMP2 POC1A POLE POU2F2 PPIC PRC1 PRIM1 PSRC1 PTGDS PTMA PTN PTTG1 RAB3IP RACGAP1 RANGAP1 REXO5 RFC3 RGCC RGS11 RMI2 RNF182 RRM2 RSPH1 RTKN2 RUMY2 RUNX1T1 S100A16 S100B SACK1D SAPCD2 SCG2 SEMA4A SEMA5A SGO1 SGO2 SLC38A1 SLC4A4 SLC6A1 SLC6A11 SLITRK2 SMC2 SMC4 SMCO4 SMTN SNCG SORCS2 SPARCL1 SPC24 SPC25 SRRM3 SRRM4 ST8SIA4 STIL STK26 TACC3 TBC1D31 TFAP2B TFPI THBS2 TIGD4 TIMELESS TIMP3 TIPE1 TMEFF2 TMEM163 TMOD2 TMSB15A TNC TNR TOP2A TP53I11 TPX2 TRAIP TROAP TUBA1B TUBA1C TUBB4B TUBB6 TYMS UBALD2 UBE2C UBE2S UBE2T VCAM1 ZIC4 ZNF503 ZNF618 ZNF726

Column: 41592_2024_2555_MOESM7_ESM.xlsx-Tradeseq_Excit_TopTrans-Gene
Genes (177): ADAM22 ANKRD30B APOE ARL4A ATAD2 BCAN BCL2L15 BMP5 CA10 CALB2 CCK CCN2 CCND1 CDH7 CDH8 CDK6 CDKN2C CEACAM1 CES4A CHD5 CHRNA3 CIMAP3 CRABP2 CRB1 CRB2 CXCR4 CYP26A1 CYP26B1 DAPL1 DCAF1 DDB2 DEPTOR DLX1 DLX2 DPF3 EBF2 EDNRB EFNA3 EFNA4 EGFR EOMES ETV1 EYS FAM110B FRAS1 FSBP FURIN FXYD7 FZD4 GABRA2 GAD1 GATM GCNT2 GFRA1 GRIK2 GSX2 GUCY1A1 H1-4 H2AC15 HAPLN1 HES7 HOPX HOXB2 HUNK ID3 IER3 IFITM2 IFITM3 IRX3 IRX4 JAKMIP1 JHY KCNH7 KCNIP4 KCNJ12 KCNQ3 KCNT2 KCTD12 KIF26A KIRREL2 LHX5 LMO1 LRP2 LRRTM3 MAB21L2 MASP1 MDFIC MDGA2 MDN1 MEGF6 MYLK NEFM NEUROD4 NHLH2 NMU NR4A2 NRSN1 NTRK2 NUPR1 NWD2 OLIG1 OLIG2 PAX2 PAX3 PCDH17 PCDHA11 PDGFA PDGFRA PDPN PDZRN4 PLPPR5 PMP2 PNCK PRDM13 RAPGEF5 RASGEF1B RASGRP1 REEP1 REEP6 RGS16 RGS4 RIC3 RPRM SCN2A SEMA5A SEZ6L SFRP2 SGK1 SH3GL2 SIAH3 SIPA1L3 SKOR1 SLC24A3 SLC25A30 SLC32A1 SLC35F3 SLCO3A1 SLITRK2 SLN SNCAIP SNCG SOX3 SPARCL1 SPOCK1 SPTBN4 SRCAP STC1 STC2 STK17A SYNDIG1 SYT3 SYTL2 TAC3 TBC1D2B TENM1 TENT5A TFAP2A TGFB1 THNSL2 THSD4 TLX3 TMEM158 TMEM54 TNC TNR TPBG TRAF3IP2 TRIM67 TRMT9B TSHZ2 TUNAR UNC13C UPP1 VIM WNT7B ZFHX4 ZIC4

Column: 41592_2024_2555_MOESM7_ESM.xlsx-Tradeseq_Excit_Endpoint_Diff-Gene
Genes (240): ABCA5 ACSL4 ADARB1 ADRA2A AFAP1 AKAP12 ALCAM ALDOC ANGPT2 ANK2 ARFGEF3 ARHGAP23 ARHGAP24 ARPP21 ASIC4 BCHE BCL11A BCL2L15 BEND6 BHLHE22 BMAL1 BOK C1QL4 C1orf167 CACNA2D1 CACNG3 CALB1 CAMK4 CBLB CCND2 CDH18 CDH6 CEP126 CEP78 CHL1 CHMP2B CKB CLMP CNTN2 CRABP1 CRYBG3 CSMD2 CSRP2 CYRIA DAB1 DLG2 DLGAP1 DLK1 DMRTA2 DOK5 DPP10 DPY19L2 DSEL EBF1 EBF2 EBF4 EGR1 EN1 EPHA5 EPHB3 ESRRG EVI5 EYA1 EZR FABP7 FADS3 FAM13A FAT3 FBXW8 FGF12 FILIP1 FLRT2 FNDC5 FOXP1 FOXP2 FRMD3 FRMD4A FSIP2 FSTL5 GAREM1 GNG5 GPC6 GREM2 GRIA3 GRIA4 GRIN2B HCN2 HLA-B HMGCR HRK HS3ST5 HSPA1A HSPA6 ID2 ID4 IER2 IRX4 JUN JUNB KCNK12 KIAA0408 KIAA1549L KITLG KLHL35 KLHL4 LAMP5 LDHA LHX1 LHX9 LMX1B LRRC3B LRRC4C LRRC7 LRRN3 LRRTM4 LRTM1 LUZP2 MAB21L1 MAGEA4 MAP1B MAP7D2 MCTP1 MEF2C MFHAS1 MGAT4C MROH1 MT2A MVD NADK2 NAV3 NBEA NCAM2 NEDD9 NEFL NELL2 NES NETO2 NEUROD1 NEUROD2 NEUROD6 NEUROG2 NFIB NHLH2 NNAT NOX4 NRG1 NRN1 NRP2 NTRK3 NXPH1 NYNRIN OLFM3 ONECUT1 PABPC5 PALMD PCDH10 PCDH8 PCDHGA10 PCLO PCP4L1 PDE1A PDZD2 PERP PHGDH PHOX2B PID1 PIK3R4 PLCG2 PLEKHG1 PLXNA4 POU6F2 PRAG1 PRKCE PRL PRPH PRTG PTPRE PTPRN2 PTTG1 PURG R3HDM1 RAPGEF2 RASL11B RBMS1 RBMS3 RBP1 RNF182 RSPH9 SATB2 SCD SCG5 SEMA3A SEMA5A SERTAD4 SLA SLC16A3 SLC1A3 SLC4A10 SLC6A1 SLIT2 SLITRK4 SLK SOX2 SPARC SPIN2A SPOCK3 SPP1 SRGAP2C STK17A STMN4 SUSD4 SYNPR SYT4 TAC1 TBC1D30 TFAP2B THY1 TMEM131 TMEM97 TNNT1 TRIM67 TSHZ2 TSPAN18 TTF2 TTN TTR TUB UNC5C UTY VCAN VSTM2A VSTM2B VWA5A XKR4 ZCCHC2 ZEB1 ZEB2 ZNF490 ZNF608 ZXDB

Column: 41592_2024_2555_MOESM7_ESM.xlsx-Tradeseq_Interneurons-Gene
Genes (341): ACAT2 ACVR1 ADGRV1 AGTRAP AJUBA AK9 ALCAM ALDH4A1 ALDOC ALYREF ANP32E ARHGEF6 ARID5B ARL4A ARL6IP1 ARPP21 ARRDC1 ASCL1 ASPHD1 ASPM ATAD2 AURKA AURKB AXL BCAM BCHE BIRC5 BLM BMPR1B BRCA1 BRINP1 BRIP1 C12orf75 C1orf226 CA2 CADPS CALB2 CCDC34 CCDC74A CCHCR1 CCN1 CCN2 CCNA2 CCNB1 CCNB2 CCND1 CD9 CDC20 CDC25B CDC25C CDCA3 CDCA4 CDCA5 CDCA8 CDK1 CDKN3 CDT1 CDYL CENPE CENPF CENPI CENPK CENPL CENPU CEP152 CEP70 CFAP90 CHEK1 CHRDL1 CKAP2 CKS1B CKS2 CLSPN CNIH4 CNTRL COL4A2 CPVL CRABP1 CRABP2 CRB2 CRISPLD1 CRYBG3 CUL7 CXCR4 CYBRD1 CYP26A1 CYYR1 DDIAS DENND2B DHFR DLG2 DLGAP5 DLL1 DLX1 DLX5 DSEL DUSP16 ECT2 EDNRB EGFR EGR1 EML1 EOMES ESYT3 EZR FADS3 FAS FBLN1 FBXO5 FDFT1 FGFBP3 FOS FOXP2 FREM1 FRMD4B FRMD6 FSD1 FSTL1 FZD7 GAD1 GEMIN4 GPC4 GRIA2 GRID2 GSN GSTZ1 GTSE1 GYPC H1-2 H2AC11 H2AX H2BC9 H3C2 H4C3 HELLS HEPH HES1 HES4 HES5 HES6 HHIP HLA-B HMBS HMGB1 HMGB2 HMGB3 HMGCS1 HMGN5 HMMR HSPA4L ID1 ID3 IER3 IFITM3 IGSF10 IKBIP INA INPPL1 INTU ISG15 KCND3 KIF11 KIF14 KIF20B KIF2C KIFC1 KIRREL3 KLHL35 KNL1 KNSTRN KPNA2 LAMB2 LDB2 LDHA LDLR LGALS1 LIPG LMO7 LOX LRRC4C LTBP1 LUZP2 LYPD1 MAD2L1 MAGT1 MASP1 MCM10 METRN MFGE8 MFNG MFSD2A MGME1 MGP MGST1 MID1 MIS18BP1 MKI67 MSMO1 MSTN MT1X MT2A MTIF2 MXD3 MYLK MZT1 NAALADL2 NAV2 NCALD NDC80 NDE1 NEK2 NES NFATC4 NGEF NHLH1 NMU NPAS3 NPC2 NPY NRXN3 NSG2 NTRK2 NUF2 NUSAP1 NXPH1 PAK5 PARD3B PBK PCDH18 PCDH8 PCDHA11 PCLAF PCSK5 PDLIM3 PGAP2 PHGDH PIAS3 PID1 PIF1 PIMREG PKIB PLEKHH2 PLIN5 PLK1 PLP1 PLPPR1 PLTP PPFIA3 PPP1R14C PRC1 PRKCB PSRC1 PTGR2 PTPRE PTPRZ1 PTTG1 RAB13 REXO5 RHPN1 RHPN2 ROBO3 RPH3A RPP25 RRM2 RTKN2 RTN4IP1 RUNDC3A SACK1D SCD SCGN SCLY SERPINE2 SEZ6L2 SFRP1 SFRP2 SGO1 SGO2 SHMT2 SHQ1 SHTN1 SLC16A3 SLC1A3 SLC4A4 SLC6A1 SLC7A14 SLIT2 SMC4 SMIM30 SMPD3 SNTG1 SOX3 SP5 SPDL1 SPICE1 SPNS2 SPOCK1 SPRY1 SQLE STH STIL SUCLG2 SVOP SWAP70 SYNPR TACC3 TANGO6 TBC1D31 TFAP2B TFDP2 TFPI TIMELESS TIMP3 TLE4 TMOD2 TOP2A TPX2 TRIL TROAP TTYH1 TUBA1B TUBA1C TUBB4B TUBB6 TYMS UBASH3B UBE2C UBE2S UBE2T UBTD1 VAT1L VGLL3 VIM VPS13A VRK1 WWC2 YAP1 ZFHX4 ZFP36L1 ZMYM1 ZNF503 ZRANB3

Column: 41592_2024_2555_MOESM7_ESM.xlsx-Tradeseq_Cajal-Gene
Genes (446): ABCA1 ABLIM1 ACHE ACKR1 ADCY1 ADCYAP1 ADRA2C ANK3 ANP32E ANXA2 APOE APOL4 AQP4 ARC ARHGDIG ARHGEF6 ARID5B ARPP21 ASCL1 ASPHD1 ASPM ATAD2 ATP1A2 ATP2B2 AURKA AURKB B2M B3GALT2 BARHL1 BCAN BCAR3 BCHE BCL2L12 BIRC5 BLM BMP2 BOC BRINP1 BST2 C5orf34 CACNA1A CACNA1B CACNA1C CADM3 CADPS CAST CBLN1 CBLN2 CCDC121 CCDC18 CCN1 CCNA2 CCNB1 CCNB2 CCND1 CCNY CD58 CD9 CDC20 CDC25B CDC25C CDCA3 CDCA5 CDCA8 CDH7 CDK1 CDKN3 CDT1 CELF3 CENPA CENPE CENPF CENPK CENPU CENPW CEP152 CEP70 CFAP90 CHD5 CHGB CHST8 CIB1 CKAP2 CKMT1B CKS1B CKS2 CLDN5 CLSPN CNR1 CNTN1 CNTRL COL4A2 COQ2 CPLX2 CPNE4 CRABP1 CRABP2 CRB1 CRB2 CRYAB CXCR4 CYP26A1 CYREN DAB1 DBI DDIAS DEPDC1B DISP2 DLK1 DLL1 DLX2 DMTN DNM1 DOC2B DOCK9 DOK4 DPF3 ECT2 EDNRB EGFR EGR1 ELN ENC1 EPB41L4B ERBB4 ESCO2 ESRRG ETV1 EVA1B F12 FAT1 FAT2 FAT3 FBLIM1 FBXO5 FGD1 FGF5 FGFBP3 FGFR1 FIGN FKBP10 FMNL1 FOS FOSB FRRS1L FSTL1 FSTL4 FUOM GABRB2 GALNT15 GAP43 GAS2L3 GCLM GDPD5 GEM GFOD1 GLRA2 GNG12 GNG5 GPC4 GPRIN3 GRIK2 GRIN2B GTSE1 GYPC H1-2 H1-3 H2AX H4C3 H4C5 HAS3 HES1 HES5 HES6 HEY1 HIVEP3 HJURP HMCN2 HMGB2 HMGB3 HMGN2 HMGN5 HMMR HOPX HYCC1 ID1 ID3 ID4 IFI44L IFI6 IGSF21 IKBIP IL1RAPL1 INA INAFM1 INTU IPO8 IQGAP2 ISG15 ITGA3 ITGA6 JADE3 JAG1 KATNA1 KCND2 KCNIP4 KCNJ3 KCNK1 KCTD8 KIF14 KIF20B KIF22 KIF9 KIFC1 KIFC2 KIRREL2 KIRREL3 KLHDC8A KLHL14 KLHL29 KNSTRN KPNA2 L1CAM LACTB2 LGALS1 LIMS1 LINGO2 LITAF LIX1 LMNB1 LMO1 LRRC17 LTBP1 LZTFL1 MAB21L1 MAD2L1 MAPT MASP1 MCTP1 MEIS2 METAP1D METRN MFGE8 MGP MID1 MIS18A MIS18BP1 MKI67 MLC1 MND1 MNS1 MPPED2 MSX2 MT1X MT2A MXD3 MYO10 NDC80 NDE1 NEFL NEFM NEGR1 NEK2 NES NEUROD1 NEUROD2 NEUROD6 NEUROG2 NFATC4 NHLH1 NHLH2 NHS NMB NOTCH3 NPAS3 NPY NR3C1 NRP1 NSG2 NTF3 NUAK1 NUDT12 NUSAP1 NXPH4 NYAP2 OIP5 OLFM3 OLIG1 OLIG2 ONECUT2 PARD3B PARM1 PAX3 PBK PCDH18 PCLAF PCSK9 PDE4B PDGFRA PDIA2 PDLIM5 PDPN PEAK1 PHF7 PHGDH PHLDA1 PIMREG PLCE1 PLCG2 PLEKHA6 PLK1 PLP1 PLPPR1 PLS3 PMP2 PPFIA2 PPP1R13B PRC1 PRDM8 PRKCB PRPS2 PRSS23 PSAT1 PSRC1 PTN PTPRE PTPRO PTTG1 RAB13 RAB29 RAB3A RAD50 RAD51AP1 RALYL RANGAP1 RBFOX3 RELN REXO5 RFX4 RGS11 RGS17 RPA3 RPRM RRM2 RTKN2 RTN1 RUNDC3A RUNDC3B RUNX1T1 S100B SCN3B SDK2 SEZ6L2 SFRP2 SGO1 SGO2 SH2D3C SH3GL2 SLC18A3 SLC1A3 SLITRK2 SLITRK4 SMAD3 SMARCA2 SMC2 SMC4 SMOC1 SMPD3 SNAP25 SNCB SOX2 SOX3 SOX9 SPARC SPARCL1 SPDL1 SPICE1 SPINT2 SPON2 SRCIN1 SRGAP2C SRRM4 SSTR2 ST6GAL1 STK3 STMN4 STX1A STXBP3 SYN1 SYNGR3 SYNJ2 SYP SYT13 SYT4 TACC3 TAGLN2 TBC1D31 TFR2 THSD7B TLCD4 TLX3 TMEFF2 TMEM158 TMOD2 TNC TNFRSF10B TOP2A TPBG TPM2 TPX2 TRAIP TRH TRIB1 TRMT10A TROAP TSPAN7 TSPOAP1 TTC9B TTR TTYH1 TUBA1B TUBA4A TUBB4B TUBB6 TWSG1 TYMS TYW3 UBE2C UBE2S UBE2T UNC5C VAT1L VGF VGLL3 VIM YAP1 YPEL2 ZEB1 ZFHX4 ZFP36L1 ZIC4 ZMAT3 ZNF217 ZNF385B ZNF703 ZWINT

Column: 41592_2024_2555_MOESM8_ESM.xlsx-Matched_SC_eQTLs-hgnc_symbol_Jerber
Genes (10): ARIH2 FSTL1 KDELR2 MARCKS METTL2B MROH6 MRPS34 NSF SRCIN1 TMX4

Column: 41592_2024_2555_MOESM8_ESM.xlsx-Matched_SC_eQTLs-SYMBOL
Genes (10): DAGLB EEF1D FSTL1 MAPK8IP3 MARCKS METTL2B NSF SRCIN1 TMX4 WDR6

Column: 41592_2024_2555_MOESM12_ESM.xlsx-Panel_B-Gene
Genes (29): AQP4 BCL11B CA8 CBLN1 CDC20 DCX DLX5 EOMES FOXP1 GAD2 GRIA2 HOPX LHX1 MAP2 MKI67 NES NEUROD1 NOVA1 PAX6 RELN S100B SATB2 SLC17A6 SLC17A7 SOX2 TAGLN3 TOP2A TUBB3 VIM
